Source: Rummagene, which extracts columns of genes from supplementary tables. Genes are given as human symbols even where the study used another organism, and not in the table's order.

Genes (17): DHX38, KMT2C, YWHAZ, NCBP3, EIF4ENIF1, ADD1, DAP3, DCAF13, RARS2, PTDSS1, NMT1, RBM34, MTDH, TFB2M, NUCKS1, ZC3H18, DDX19A
Column: biology-11-00481.nxml--Genomic_Alterations
Caption: 1392, BC genes (n = 171) [31], and non-cancer genes (n = 170) [32] (**Table 1**)  Top ten most altered RNA-binding proteins in invasive breast carcinoma (TCGA, PanCancer Atlas) and breast cancer (CPTAC)Amplification + mRNA upregulation + fusion + mutationsDCAF13YWHAZDAP3NUCKS1TFB2MMTDHC1ORF131PTDSS1RBM34Deep deletion + mRNA downregulation + fusion + mutationsDDX19ADHX38ADD1KMT2CZC3H18NCBP3RARS2EIF4ENIF1NMT1

Paper: PMC9030152
